Paper: PMC8428519
Gene lists read by software from the paper's tables and supplementary files (Rummagene). Names were converted to human gene symbols, whatever the organism studied; row order is not kept.

Column: DataSheet_1.xlsx-TableS1-Unnamed_2
Caption: for this analyte, and thus, we reported in this study only 91 inflammatory proteins (**Table S1**)  Click here for additional data file
Genes (85): TNFSF10, CXCL10, IL24, LIFR, CXCL11, CD40, CCL7, IL15RA, TNFRSF9, NTF3, CCL28, IL12B, IL2, LIF, TNFSF12, MMP10, IL17A, OSM, ARTN, CCL3, CCL19, IL7, CCL4, ADA, PLAU, CCL20, CCL8, TGFA, HGF, CCL13, TNFSF11, VEGFA, AXIN1, TNFSF14, CSF1, CXCL9, IL10RB, IFNG, IL2RB, IL17C, IL10RA, CD244, IL13, CDCP1, GDNF, CD6, DNER, FGF23, NGF, CXCL6, CASP8, IL18, CXCL1, KITLG, FLT3LG, FGF19, CXCL8, CCL2, MMP1, CCL11, IL22RA1, CCL25, IL20RA, IL4, FGF5, CST5, IL33, IL10, CCL23, SLAMF1, CXCL5, LTA, IL6, S100A12, EIF4EBP1, IL18R1, NRTN, FGF21, CD5, IL5, SIRT2, TNF, TSLP, STAMBP, TGFB1

Column: DataSheet_1.xlsx-TableS1-Unnamed_3
Caption: for this analyte, and thus, we reported in this study only 91 inflammatory proteins (**Table S1**)  Click here for additional data file
Genes (79): CCL11, IL24, AXIN1, CCL13, TGFA, TNFSF14, IL10RB, FGF23, IL5, CCL4, IL10, GDNF, TNF, CXCL8, CD274, IL2RB, ARTN, CCL8, OSM, NGF, CD40, IL17C, CST5, IL7, CXCL5, VEGFA, IL13, TNFSF11, CXCL6, IL18R1, IL18, CCL2, CXCL1, SIRT2, TSLP, IL4, CASP8, HGF, TGFB1, CD5, EIF4EBP1, CCL3, FGF5, S100A12, CXCL10, CSF1, LIFR, MMP10, CCL20, CDCP1, CCL23, SLAMF1, CX3CL1, CCL19, IL20RA, TNFSF12, STAMBP, IL1A, DNER, CD244, IL12B, FLT3LG, TNFRSF9, CXCL11, CCL7, ADA, IL20, TNFSF10, PLAU, SULT1A1, CCL25, IL2, IL6, IL10RA, NTF3, CXCL9, LIF, TNFRSF11B, MMP1

Column: DataSheet_1.xlsx-TableS3-Unnamed_1
Caption: for this analyte, and thus, we reported in this study only 91 inflammatory proteins (**Table S1**)  Click here for additional data file
Genes (21): RPLP1, DMRT2, PROM1, SECISBP2, TAPT1, TLE3, LDB2, GLCE, FBXL5, DMRT3, SEMA4D, DMRT1, PAQR5, BST1, GADD45G, KIF23, CD38, ZBED11, FGFBP2, FGFBP1, CKS2

Column: DataSheet_1.xlsx-TableS6-Unnamed_4
Caption: for this analyte, and thus, we reported in this study only 91 inflammatory proteins (**Table S1**)  Click here for additional data file
Genes (17): TAPT1, FGFBP2, BST1, RPLP1, LDB2, CKS2, GLCE, KIF23, GADD45G, FGFBP1, PAQR5, SECISBP2, CD38, SEMA4D, ZBED11, TLE3, FBXL5

Column: DataSheet_1.xlsx-Table_S7-Unnamed_8
Caption: for this analyte, and thus, we reported in this study only 91 inflammatory proteins (**Table S1**)  Click here for additional data file
Genes (9): CXCL8, CXCL9, CCL2, CCL3, CCL20, VEGFA, CCL11, IL6, TNF
